Paper: PMC10206404
Gene lists read by software from the paper's tables and supplementary files (Rummagene). Names were converted to human gene symbols, whatever the organism studied; row order is not kept.

Column: main.nxml--Case
Caption: Hunan Province, we set up a series of simulation scenarios using the WRF-Chem model (**Table 2**)  Emission inventory and Meteorological conditions in Seven simulation scenariosC1C2C3C4C5C6C7
Genes (6): C2, C3, C4A, C5, C6, C7
